Paper: PMC7607678
Source: Rummagene, which extracts columns of genes from supplementary tables. Genes are given as human symbols even where the study used another organism, and not in the table's order.

Column: 12864_2020_7109_MOESM10_ESM.xlsx-OpenTargets-Unnamed_1
Caption: system phenotype, 72 could be associated with nervous system disease (p = 5.00 × **10**)  Additional file 10. Exploration of top scoring predictions and the evidence supporting their association with the corresponding diseases
Genes (500): IL6R COL6A1 ITGA8 TCAF1 PDGFC FGFBP1 ZW10 CDH3 DTX1 PLCD3 CNIH2 ERBIN ITIH3 OCLN KLRK1 ADAMTSL1 DBF4 GPR45 COL4A2 COL14A1 RNF217 ADRA2C ARPC1B AVPR1A COL20A1 CARD9 NOTCH3 PTGIR WNT2B PLCE1 KLRD1 POLD4 RIGI EVC FRAT1 CSF2RA GAD1 KCND3 C1S COPZ2 GDF6 ADAM23 NRTN CADM2 CLDN5 RENBP KCNJ3 CD86 NPFF GDNF JAG1 TST HS3ST6 NR2F6 FZD6 NOD2 EDNRA POLR2I WAPL TLR8 CERS4 DDX27 PDGFB JCHAIN GNG11 EFNB1 RIMKLB TRAPPC2 C8A CALCR SHISA6 SYT4 CXCL12 VTN ITGAM CCR5 MAPK13 EPHB1 P2RY13 SSTR5 UBE2D1 HTR7 GNG13 EPHA5 HLA-B SMURF1 PROC KRAS SCG3 HTR6 SLC17A3 PLA2G4A TMEM35A A4GALT CDK6 SERPINA1 ITGA11 RAB33A NPPC B4GALT6 FGF7 ADCY2 SCN9A TIMP1 MYLIP TNFRSF10B AAAS GNG12 PPP1R3B PIAS3 HDAC1 GPIHBP1 SOS2 PLD4 GRIK3 PIAS2 DOCK1 HHIP ARHGAP9 LTBR ATP6V0E2 BRINP1 ADORA2A LONRF1 KCNJ15 COL6A3 DLGAP1 CYP27A1 PTGFR GUCY1B1 CEP131 PSMA8 DKK2 BCAR1 FGF17 PNOC COL12A1 KCNH7 IFIT1 FXYD6 MLST8 RAC3 CEP152 SDC4 GNAI3 COL5A2 ORC2 PROKR2 CDC27 UBA7 CAVIN1 ADRB1 P2RY1 LTB PYGO1 FUT9 KIRREL1 TAOK1 VEGFD COPG2 RAMP1 GPR150 RASL10B CACNB1 KITLG GALNT13 FGF5 DECR2 NME4 MMP16 COX8C PTGDR2 SGCZ SKAP1 GABRG3 DUSP8 NID1 NSF NKAIN3 YEATS2 HTR5A EPHA6 LCT APOBR EPHX2 CALY LAMA2 COL23A1 CLVS2 TUBB4A GPR18 HLA-A AGER ARHGAP35 IGFBPL1 TIAM2 CD79A ATP6V1G2 KRT20 S1PR3 LRRTM4 ITGA7 ST8SIA5 MAPK6 RAMP3 SNAPC1 BAK1 ADCYAP1 IQCF3 RNASE6 RTF1 OSM RSPO3 CCL2 PTAFR JAML ADCY4 WDR35 SMARCD1 LGI2 HBA2 PCOLCE2 FRS3 GAB1 SPI1 FZD1 LAMB1 DLL4 KMT2D PTH1R IL13RA1 SPRY2 ECHDC2 HAUS4 CDK3 PCSK2 VAMP4 LRRC4B HLA-F GSTK1 SGCB NKG7 TLR9 ANGPT1 ITGA5 TAS2R3 GFRA3 ST6GAL2 VSNL1 CYBB EFNA4 MACROH2A2 CHST2 GREM2 ATL1 OIP5 EFNA1 VIP CNTN4 FGF18 GNG4 GGCX RBM8A OPRD1 PAPPA PRAP1 LAMB2 LYZ CYSLTR2 SPC24 CEP78 E2F5 S1PR5 SDSL IRAG2 HGF SERPINF2 CLDN19 APOA2 ALOX12 CARNS1 CFP ARHGAP4 LAMA1 AGTR1 EFNA2 SMARCE1 NRG3 HCAR2 PIK3R3 ZFYVE9 PDE3A ARPC5L CENPS LPAR4 ADAMTS3 SDC2 SOX17 DNAH5 HPGDS ERO1A PEX14 QPRT UGT8 CSNK1E TBXA2R PLOD1 CTSW MAOB SSTR3 OCRL MVP PLPP3 CD14 SMAD9 HSPA12A EHHADH GPR4 CEP192 MMP13 DENND1C RNF114 PLXNA4 CA10 ASXL3 HECW1 BMERB1 CYP1B1 TRAF3 DR1 IKBKE ADAMTS2 UTS2R TOX3 NXPH4 FKBP1B TNFSF11 CWC27 CXXC4 TBL1X IL10RA ADAMTS5 PPP2R2C ANKS1B PPP1R14D SOX14 PLD1 ATP6V1C2 WNT3 HLA-DMB PPBP PTPN7 AMOT MT-ND2 TACR3 FBXO6 PRPF38A LY6D CDH11 STMN4 FBXL20 DTX3L SRGAP1 SEMA4F PDE5A CHRNA5 CD40 IRS1 ALDOA FRMD3 IL1RAP CLEC4M ACSL4 LGALS3BP LUZP2 SULT4A1 IL12RB2 FFAR1 GAS6 CXCL5 MED20 RPS6KA3 CBX4 GFRA4 ISG15 FGG MAPK12 AGFG1 SHISA9 INHBB PLPP2 FGD1 NHERF4 PDGFRB SMURF2 NDE1 COL8A1 COL24A1 HDAC6 MUC20 CCL23 ECM1 FLT4 LPCAT2 EP300 CARM1 GPR27 SYT9 GPC4 FBXL7 KCNJ12 IL1A CETN2 HLA-DOB TRIM25 PTH2R LYPD4 RHOV POLR1H TAS2R4 APLN ARHGAP45 RIT2 NTF4 C5AR1 AOC1 LDLRAP1 OPRL1 EPHA3 CYP2J2 LAMC1 CHST5 ACAA1 NPB ESRRG HCRTR2 ENTPD3 HAUS1 FES UTP4 TNNI2 B3GAT2 DVL2 UBE2L6 NPAS2 P3H1 MBL2 ITGB8 HLA-DRB1 STMN3 RGS18 CD101 SOX13 WASF3 PPP2R2B COL6A2 COL4A5 TMEM54 PDGFD SLC6A20 COL8A2 PF4 CCL4 ADGRE1 OPCML BOP1 BICD1 MED13 AP2A2 GPR83 FCGR3A VEGFC NOG SKA2 GATAD2B LY6H CHRDL1 SPON1 POLR2D ADAMTS14 FBXL16 PRRT1 PDZRN4 CADM3 COL7A1 SFRP1 S100A8 A3GALT2 GPR25 SPOCK3 POLA2 GPC6 PRKD1 GNA15 GABRQ MNAT1 PTGER2 RAB9A BHMT2 HOOK3

Column: 12864_2020_7109_MOESM10_ESM.xlsx-DisGeNET-Results_from_DisGeNET_-_column_name_description_is_as_follows
Genes (281): NRG3 PCSK2 CDK6 MMP13 PDE5A WNT3 CLDN5 ITIH3 ADCY2 E2F5 PDGFRB TRAF3 FLT4 QPRT GABRQ GNG11 LUZP2 IGFBPL1 TMEM54 NPB PTH2R ESRRG HS3ST5 FFAR1 IL10RA PPBP CDH11 CDH3 HGF SCG3 COL6A2 CTSW GAB1 GPC4 EPHA3 FGF7 ADRB1 KCND3 GNA15 ASXL3 CD40 FZD1 WDR35 CALCR CCL4 FGG SOX14 INHBB MUC20 PLXNA4 PDGFC DVL2 LDLRAP1 SGCZ ATL1 OSM FES KCNJ3 HECW1 ITGB8 COPZ2 IFIT1 PPP2R2B PDGFB ADAMTS5 VTN ECM1 JAG1 LTB PTPN7 PLA2G4A IL1RAP LRRTM4 CFP CEP152 PTGFR S100A8 LAMA2 KCNH7 TOX3 OCLN SOX17 NDE1 RGS18 SPOCK3 SPRY2 PLCE1 HTR5A ANGPT1 BICD1 COL8A2 B3GAT2 LCT FZD6 PTH1R FXYD6 PTAFR BCAR1 GREM2 IRAG2 ISG15 GAS6 A4GALT MNAT1 APLN NPPC PLD4 CNTN4 PPP1R3B MMP16 COL14A1 PLD1 PNOC RENBP KLRD1 EFNB1 CLDN19 RAMP1 VEGFC KLRK1 GRIK3 MVP UBE2D1 GNG4 PTGIR RHOV EHHADH SYT4 LPAR4 CD14 CCR5 NID1 COL6A3 SMAD9 ANKS1B SOX13 TLR8 FBXL7 TNFSF11 ADCY4 MBL2 TRIM25 CADM3 RBP4 ALOX12 PDE3A ITGA7 NKAIN3 MAPK12 S1PR3 PROKR2 FRS3 NKG7 GDNF PLOD1 OPCML KRT20 TUBB4A EFNA1 EPHB1 S1PR5 COL4A2 HTR6 NOTCH3 MAPK13 GPR4 CYP27A1 RIT2 NSF SOS2 GPR150 GFRA4 DLGAP1 CD79A CALY ITGA11 CYSLTR2 PROC DLL4 C1S IRS1 CSNK1E CARD9 SULT4A1 ITGA8 NOD2 IL12RB2 ATP6V1G2 FGFBP1 CBX4 TACR3 PF4 WNT2B EPHA6 SYT9 SRGAP1 AMOT PAPPA ADAMTS2 GPR83 SERPINF2 WASF3 SEMA4F RSPO3 SSTR3 COL4A5 LAMA1 ACSL4 ITGAM GSTK1 PRKD1 CCL2 DUSP8 SGCB TNFRSF10B PIK3R3 PDGFD IKBKE MAOB ITGA5 HPGDS ADAMTS3 AGER VIP IL13RA1 FBXL16 EP300 ADAMTSL1 APOBR PRAP1 CD86 SDC4 CYBB ADAMTS14 DTX3L PEX14 CHRDL1 COL6A1 LAMB1 PPP2R2C NOG TIMP1 ADAM23 PDZRN4 EFNA2 LGALS3BP VSNL1 TST ADCYAP1 PTGER2 RAMP3 TBXA2R COL7A1 LTBR AP2A2 SHISA9 DTX1 GPC6 APOA2 CLVS2 FKBP1B RIGI CADM2 COL12A1 CD101 ARPC1B SFRP1 C5AR1 TBL1X GFRA3 SDC2 COPG2 P2RY1 EPHA5 OCRL NPAS2 DKK2 CYP1B1 ZFYVE9 LAMB2 IL1A

Column: 12864_2020_7109_MOESM7_ESM.xlsx-Testis_SE-Hit_in_Query_List
Caption: disease ontology terms in the corresponding tissue types was identified (Fig. 3, Additional file **7**)  Additional file 7. Mouse phenotype and human disease enrichment of genes within SEC and TEC in 22 tissues
Genes (10): PLEKHM1 GSTM2 CYP19A1 LEMD2 GNAL FBN2 MIF CYP26B1 LAMA1 GATA4
